Paper: PMC9053669
Source: Rummagene, which extracts columns of genes from supplementary tables. Genes are given as human symbols even where the study used another organism, and not in the table's order.

Column: DataSheet2.xlsx-Table_S1-Unnamed_11
Caption: Click here for additional data file
Genes (209): SGCZ, SPATS2, RFX7, REEP5, SPOCK1, TEAD1, RGS6, TYW3, PKD1L2, DPP6, NPBWR1, PTPRD, CADM1, ZSCAN5A, ADAM7, ETV1, PTPRT, OPCML, CHL1, PRAG1, CRPPA, STK32B, MAGI1, PCSK6, ADAMTS2, FAM135B, PDE3B, SCD5, SYK, OR4F5, EYS, ELMO1, GAB2, PLEK, TTC27, ACSF3, PPP1R12A, ADAMTSL1, BCHE, GLDC, ANO6, ABCA13, MAPK10, GRB10, SPATS1, ADCY2, SPOCK3, KANSL1, GCNT2, PDE4D, C8orf34, SULT2A1, THBS2, TYW1B, ZNF718, TTC39B, NRG3, TMEM158, SDK1, IZUMO3, ABCA4, AKAIN1, ZFPM2, SLC9D1, COL22A1, CACNA2D1, AKR1C1, WNK1, PAK5, LINGO2, CYLC2, VPS13B, GIMD1, LPA, EPHA7, PKD1L3, SLC19A3, ADARB2, ZNF16, UNC13C, CCDC102B, LHFPL3, TEX101, RYR2, DEFB115, RGS7, AHCYL2, DIP2C, XIRP2, SPRED2, KCNQ5, UGT2B4, SLC23A2, NKAIN2, CADM2, ROCK1, RASL11A, ZFP14, B4GALNT3, EDAR, ZNF883, PPT2, UNC5D, LRRC4C, FAM174A, TEX44, ZNF57, DGKB, TACR1, SEMA3E, GLYATL2, MACROD2, ZNF85, RPS6KA5, BTRC, ALPG, CTTNBP2NL, GRM7, LGALS9, DCPS, CSMD1, MBP, VGLL4, PLEKHG1, RALYL, CIB2, LRRTM4, EXOC4, RBFOX1, LIPC, ZFP69, HSD11B1, QTGAL, WSCD1, ARL4D, CDH17, BLK, IMMP2L, CDH8, PLEKHG4B, MLF1, AVEN, ADAM28, VWA8, C14orf132, VPS53, SPATA31F1, SACK1B, KIAA1217, SETMAR, LGR5, PCDHB5, SPATA17, DUSP10, TTC39C, KDM4C, FBXO42, SYT16, RANBP9, TLR3, DLG2, BCAR3, MICU1, NCKAP5, PTEN, SYT10, PTPDC1, CDH13, GRID2, WWP1, TM4SF5, AGMO, SUSD3, LEKR1, STPG2, PRIM2, ARHGAP10, DSCAM, DERA, PARD3, ATP6V1H, ME2, AASS, PRDM7, CUL2, PRKN, DOK7, THADA, STX8, ANKS1A, METTL8, ADGRV1, SF3A1, SLCO6A1, FGGY, CAMK1D, NRXN1, C6orf163, SNRPN, SNX31, FSTL5, CNTN4, GRM8, CDH4, GDF3, FHIT, TDRP, IQCH, RASGEF1C

Column: DataSheet2.xlsx-Table_S1-Unnamed_12
Caption: Click here for additional data file
Genes (211): CUL2, ABCA13, CDH13, CDH8, CCDC102B, PCDHB5, BCAR3, ADAMTS2, SGCZ, METTL8, GCNT2, NRXN1, DIP2C, THBS2, PAK5, IMMP2L, C8orf34, FHIT, PKD1L3, ZNF16, SYK, DPP6, ACSF3, ETV1, AASS, SULT2A1, TEAD1, BLK, GAB2, SNRPN, AKAIN1, LRRC4C, ANKS1A, TMEM158, TLR3, SPATS2, EPHA7, CDH4, DCPS, KCNQ5, ARHGAP10, SLC23A2, TDRP, DUSP10, ZFP69, SLC9D1, PARD3, KDM4C, OPCML, GNA14, ZFP14, SPRED2, IQCH, VWA8, LPA, WSCD1, ADARB2, TACR1, THADA, CACNA2D1, NKAIN2, LRRTM4, ADGRV1, FAM174A, ATP6V1H, BTRC, RASL11A, RYR2, LHFPL3, AKR1C1, SCD5, BCHE, KIAA1217, PTEN, NRG3, ELMO1, WWP1, MAGI1, DSCAM, TEX101, PLEKHG4B, LEKR1, SPOCK1, DEFB115, MAPK10, RGS7, ZSCAN5A, DLG2, FBXO42, CRPPA, PLEK, STPG2, ROCK1, CYLC2, CDH17, SPATA31F1, GRM7, VPS53, SNX31, ADCY2, KATNAL2, PTPRT, GDF3, ADAM28, PRDM7, ADAMTSL1, QTGAL, GRB10, LGR5, COL22A1, ZNF85, ZNF57, SETMAR, CADM2, ZFPM2, WNK1, PRAG1, SEMA3E, GRM8, MICU1, UNC5D, PRKN, PRIM2, ALPG, ZNF883, RALYL, SLCO6A1, TTC39B, REEP5, DGKB, SYT16, EDAR, NAT2, GLYATL2, EXOC4, LIPC, AVEN, GLDC, ZNF718, TTC27, PTPRD, PPP1R12A, RPS6KA5, SLC19A3, C6orf163, RANBP9, ANO6, LGALS9, PDE3B, TM4SF5, PTPDC1, B4GALNT3, SYT10, DOK7, CADM1, AHCYL2, LINGO2, SACK1B, CHL1, CNTN4, CIB2, IZUMO3, VPS13B, EYS, PKD1L2, SUSD3, XIRP2, NPBWR1, SF3A1, FSTL5, GIMD1, PDE4D, MACROD2, ADAM7, UNC13C, ME2, NCKAP5, TEX44, TYW1B, RFX7, PLEKHG1, TYW3, PCSK6, STK32B, GRID2, FAM135B, SPATS1, ABCA4, RBFOX1, STX8, FGGY, SPATA17, RASGEF1C, C14orf132, DERA, OR4F5, HSD11B1, CSMD1, CAMK1D, CTTNBP2NL, SPOCK3, RGS6, ARL4D, TTC39C, VGLL4, MLF1, KANSL1, UGT2B4, SDK1, AGMO, MBP

Column: DataSheet2.xlsx-Table_S3-Unnamed_1
Caption: Click here for additional data file
Genes (226): NADK, PDE3B, CTTNBP2NL, SMPD4, SCYL1, TM2D3, SUZ12, SLC35E2B, BCAR3, EEF2K, POLR3C, TMEM158, SLC39A6, ZNF547, LGR5, AHRR, TSPAN13, CACNA2D1, SNRPD3, RPS6KA5, MOSMO, SPECC1L, PPP1R12A, SPATS2, STK32B, DCPS, EMSY, VPS13B, GUCD1, EXOC4, KAZN, NR2C2, CDH17, ANO6, TEAD1, STX8, FSTL5, CIBAR1, TPD52, MTMR10, GRB10, SOWAHA, HS6ST3, SLC23A2, AVEN, CCNYL1, CRLF3, RNF144A, EPSTI1, PIK3CA, DIP2A, PTEN, SPRING1, AGPAT5, SPRED2, ADAMTS2, PCSK6, DGAT2, SWAP70, NAPG, RAP1GAP2, ETV1, RFX7, ARHGAP19, KIF3A, NDUFC2, ALG8, CDH4, STIM1, TLR3, TMEM67, CCDC138, SLC22A23, ELMO1, RNF213, WWP1, FAM89B, ENTPD6, IMP4, MAP3K11, VPS53, RRM1, MTUS1, KCTD21, CRBN, ZNF266, HSD11B1, METTL8, ARFGEF1, PTPRD, RNF135, FGF5, SPOCK1, B4GALNT3, GNG13, CHL1, ZNRD2, THBS2, CAMKMT, SLC35F1, THAP12, RANBP2, DIP2C, KANSL1, MAK16, CEP85L, UVRAG, TDRP, TRMT6, MED13L, ASAP1, CCNI2, NF1, POFUT3, PPARD, EXOC3, ZFPM2, ZNF639, KDM4C, EPHA7, CSPP1, GAB2, WNT11, REEP5, CRCP, ATP6V1H, PEX11B, GCNT2, BTRC, RPRD1A, CDH13, RBPJ, GNB4, ZNF426, ROCK1, SLC9D1, RELA, POLR3E, SIPA1, LYN, TMEM51, AVPI1, CABIN1, ARHGAP42, LSM8, XRCC5, IQGAP2, COPRS, TTC39C, FBXO42, ME2, SUGT1, VGLL4, PAPOLA, TMX3, MREG, NUBPL, DUT, PCM1, SF3A1, PYGB, PPP1R2, CCSER1, MAGI1, PCMT1, F2RL2, PCNT, WDR48, RANBP9, LIMS1, TMEM59, FZD5, C18orf21, RNF122, LRRTM4, EHBP1L1, UTP6, RBM12B, ARL4A, CYRIB, DLC1, SCD5, LTBP3, MIF, SACS, PDZK1, CHCHD10, DUSP10, PCNX3, FNBP4, CIB2, PREPL, PDE4D, CUL2, KCNQ5, FBN1, FAM174A, RYR2, SPATA13, AGPAT4, TYW3, AFDN, WNK1, ANKRD11, PTPDC1, SBF2, CAMK1D, TEAD3, ARHGAP5, CDR2, KLF13, INTS4, SMARCB1, CTTNBP2, LOXL2, EVI2A, NUP43, MTCH2, DNAJC15, UNC13C, CADM1, PECR, ENTPD4, ATAD5, MUC4, ESYT2

Column: DataSheet2.xlsx-Table_S9-Unnamed_11
Caption: Click here for additional data file
Genes (134): FZD5, PPP1R12A, CADM1, SPOCK1, GRB10, PPP1R2, ETV1, SLC22A23, RFX7, STIM1, AVPI1, SBF2, POLR3E, THBS2, CTTNBP2, EPHA7, MED13L, SPATA13, KLF13, RELA, JUP, THAP12, ARL4A, LYN, HS6ST3, ASAP1, ZNF266, SIPA1, SUZ12, CAMK1D, AGPAT5, UTP6, RRM1, AGPAT4, AHRR, EXOC3, WNT11, ME2, CIBAR1, SPRED2, ALG8, CACNA2D1, CUL2, PAPOLA, GAB2, POFUT3, CABIN1, PCM1, EHBP1L1, PYGB, RNF122, PTEN, AFDN, RPS6KA5, KANSL1, EXOC4, POLR3C, PCSK6, SPATS2, SLC23A2, RBPJ, KCNQ5, SPECC1L, RBM12B, MAGI1, NF1, SLC9D1, ELMO1, RAP1GAP2, DIP2A, SUGT1, CDH13, CDH4, CHL1, XRCC5, RNF213, SMARCB1, TLR3, DGAT2, MAP3K11, CTTNBP2NL, NR2C2, GNG13, PTPRD, SACS, ARFGEF1, SCYL1, CDR2, FBN1, UNC13C, ANKRD11, ADAMTS2, RNF144A, TMEM51, SMPD4, FNBP4, ATP6V1H, ASB3, RANBP2, RANBP9, VGLL4, FGF5, PCNT, ENTPD4, PCNX3, MTUS1, MTMR10, WDR48, BTRC, CRCP, ARHGAP5, ENTPD6, EEF2K, LRRTM4, PIK3CA, WWP1, DLC1, ROCK1, DIP2C, FBXO42, KIF3A, PDE3B, TDRP, CIB2, C18orf21, RYR2, DCPS, HSD11B1, WNK1, GNB4, LTBP3, PPARD, VPS53, SPRING1

Column: DataSheet2.xlsx-Table_S9-Unnamed_12
Caption: Click here for additional data file
Genes (134): SUZ12, FGF5, CDR2, RAP1GAP2, PPARD, ME2, SLC9D1, AFDN, SMPD4, CDH13, DLC1, LTBP3, FNBP4, EPHA7, DIP2A, FBXO42, SPRING1, WWP1, RFX7, PIK3CA, MAGI1, SPOCK1, SIPA1, HSD11B1, ARFGEF1, TMEM51, CABIN1, GNB4, ROCK1, CTTNBP2, ZNF266, RNF144A, GNG13, AVPI1, WDR48, EXOC4, THBS2, PCSK6, KCNQ5, ENTPD4, KLF13, C18orf21, FZD5, WNK1, ANKRD11, CHL1, AGPAT5, SPATA13, PCNT, ENTPD6, CTTNBP2NL, LSM8, RNF213, CAMK1D, KANSL1, SLC22A23, EHBP1L1, CIBAR1, PYGB, VPS53, CADM1, PCM1, ARL4A, PCNX3, VGLL4, GRB10, STIM1, RBM12B, RNF122, WNT11, SACS, RANBP9, ASAP1, PTEN, DGAT2, XRCC5, AGPAT4, TLR3, KIF3A, RRM1, MTUS1, SMARCB1, CDH4, PTPRD, ARHGAP5, SPRED2, PPP1R2, THAP12, UNC13C, RPS6KA5, MTMR10, RBPJ, CIB2, ETV1, RYR2, LYN, ALG8, POLR3C, CUL2, PDE3B, ELMO1, MED13L, ADAMTS2, RANBP2, HS6ST3, EXOC3, NAPG, NF1, UTP6, GAB2, FBN1, SPECC1L, SPATS2, DIP2C, CRCP, CACNA2D1, POFUT3, SCYL1, PAPOLA, DCPS, ATP6V1H, EEF2K, SBF2, BTRC, SUGT1, AHRR, LRRTM4, NR2C2, TDRP, RELA, POLR3E, SLC23A2, MAP3K11, PPP1R12A
